Paper: PMC8789539
Gene lists read by software from the paper's tables and supplementary files (Rummagene). Names were converted to human gene symbols, whatever the organism studied; row order is not kept.

Column: main.nxml--Gene_name
Caption: (Fig. 7B) again indicated differential expression profiles between CerS6-Flag (Table 1) and CerS6Δ338–344-Flag-transfected cells (**Table 2**)  Top 15 hits for CerS6Δ338–344 over-expression obtained by analysis of Volcano plotsCERS6TOMM5TOMM6NDUFC1GNG5HIGD2ASSNA1COX14PFDN6NUDT16HRNRMRPL52DPY30HJURPFLG2
Genes (15): CERS6 COX14 DPY30 FLG2 GNG5 HIGD2A HJURP HRNR MRPL52 NDUFC1 NUDT16 PFDN6 SSNA1 TOMM5 TOMM6

Column: mmc3.docx-0-Unnamed_2; mmc3.docx-0-CerS6_pcDNA
Caption: Supplemental Table S3
Genes (186): ABL2 AGO1 AIG1 ARID3A ASMTL ATF7IP ATP11B ATP5ME ATP5MK ATP5PF BBC3 BLOC1S1 BRK1 C11orf98 C19orf25 CASS4 CENPI CERS6 CHCHD1 COA3 COA4 COG4 COG5 COG6 COG7 COG8 COX14 COX15 COX6C COX7A2 COX7C CRLF3 CTDNEP1 CTDSP1 CYBA DBI DIABLO DMAC1 DPH1 DPY30 EI24 EIF1 EIF1B FAM169A FLG2 FYCO1 GBE1 GCC2 GID8 GK2 GNG12 GNG5 GNG7 GOLGA4 GOLT1B GPBP1 GSTZ1 H3C1 HEATR5B HIGD1A HIGD2A HJURP HRNR IREB2 KANSL2 KATNA1 KRT1 KRT5 KRT9 LYRM2 LYRM4 MAD1L1 MAD2L1BP MAD2L2 MAGI1 MCFD2 MED11 MED22 MED29 MED31 METTL14 MGST1 MGST3 MIEF1 MORC3 MRFAP1 MRPL52 MSMO1 MT-ATP6 MT-CYB MTFR1L MXRA7 NDUFA2 NDUFA3 NDUFA5 NDUFAB1 NDUFB1 NDUFB4 NDUFC1 NRF1 NUDT16 ORMDL1 OSGEPL1 OXLD1 PCF11 PDPK1 PEA15 PFDN1 PFDN5 PFDN6 PIBF1 PIGH POLR2D PPP1R21 PRKD3 PTRH1 PXMP2 RAC3 RB1CC1 RBIS RGPD5 RPAP1 RPLP1 S100A10 S100A11 SALL1 SCARB1 SDHC SDHD SEC61A1 SEC61G SETDB1 SF3B5 SLC25A26 SLC25A32 SLC25A36 SLC35A4 SLC37A4 SLC61A1 SMDT1 SMIM20 SNAPIN SNRPE SNRPF SNUPN SPATS2 SSNA1 SUMO2 SURF1 SVBP TBL1Y TIMM10 TIMM10B TIMM13 TIMM17A TIMM8A TIMM8B TIMM9 TMA7 TMEM14C TMEM50A TMPO TMSB10 TOMM22 TOMM5 TOMM6 TOMM7 TPR TRABD TRAM1 TRIAP1 TSPAN9 TTC9C TUT7 UQCC4 UQCR10 VMA21 XPA ZC3HC1 ZEB1 ZFP64 ZHX1 ZHX2 ZHX3 ZMYM2 ZWINT
